Gene lists read by software from the paper's tables and supplementary files (Rummagene). Names were converted to human gene symbols, whatever the organism studied; row order is not kept.

Genes (6): MAP1LC3A, MYC, NUDT3, PMPCB, SLC35F6, UBQLN4
Column: zgfazz-15-9-521.nxml--Molecular_B
Caption: 通过搜索IntAct、MINT、DIP、InteroPorc和STRING等在线数据库，发现存在重复和冗余数据，为了获得相对可靠的相互作用蛋白，进一步将具有文献依据的相互作用蛋白总结如下（**表 2**  具有文献依据的OAT相互作用蛋白及相关信息The binary interactions of OAT in literatureHLA-B、PTP4A3、BB1、EIF1B、ARF6、SSSCA1、PRKAB1、MCC、CCNA1、EIF6、TRAF6MYCMAP1LC3AC2orf18DMWD、OTUD4UBQLN4CLK4、GLUT-4、CHEK1、NMNAT1、DDX49、PIN1、CSNK1E、SIK1、CSNK1G3、HSPA6、HSP90AB1、NMNAT3MPPBOTC、SLC25A2、SLC25A15DIPPICT1/DS1

Paper: PMC5999862
